Paper: PMC12109463
Source: Rummagene, which extracts columns of genes from supplementary tables. Genes are given as human symbols even where the study used another organism, and not in the table's order.

Column: Table1.docx-0-Supplemental_Table_1_Biomarker_selection
Genes (11): TNFSF10, CD274, IL18, TNF, TNFRSF1A, CCL3, IL6, CCL7, CXCL9, CXCL10, IL10
